Paper: PMC10228738 (part 2 of 2)
Source: Rummagene, which extracts columns of genes from supplementary tables. Genes are given as human symbols even where the study used another organism, and not in the table's order.

Column: Table_2.xlsx-DEG_Cluster6_caf-GENES
Caption: Click here for additional data file
Genes (1131): TANC2, STC1, KLF7, TXNRD1, TMEM179B, TMEM14C, NDUFAF8, ZCCHC7, DLGAP4, G6PC3, PARP9, MFAP2, HNRNPA2B1, RNH1, SEL1L, ARFGAP1, CBLB, TSEN15, PSAT1, CXCL8, LRRFIP1, FIBIN, TMX3, USP3, KANK2, LPAR1, MT-ND3, CBX6, ZNF207, ELP2, ISCU, TPM1, NUTF2, KDELR1, ZMYND11, SLC7A11, CDK4, PA2G4, NDUFB6, SPTSSA, MRPS10, BDH2, NINJ1, VCAN, SPAG9, EIF4G2, VLDLR, ABHD17C, SMARCC2, SMURF2, PCDH18, BCAT1, LXN, KRT10, PTGS1, PSME4, RPLP0, TFRC, CLIP1, H1-10, CDK2AP1, REXO2, MPC2, IFI16, PBRM1, ANKRD40, FKBP3, ZCRB1, DPYSL3, STMN1, SLC35E1, CRABP2, MTSS1, CTDSP1, GALNT1, NBR1, TIMP3, RAB10, IFITM3, HLA-C, GPX4, TMBIM4, GPR155, FAM219A, SLC31A1, PPDPF, AAK1, APPL2, CASC3, NDEL1, GPRC5A, ASNS, CHD2, LAPTM4B, CNPY2, SKP1, ZBTB1, LACTB, COX6C, COMT, CXCL1, LDLR, LRRC32, PKD2, NKTR, GABARAPL2, ADH1B, RIPK2, NPC1, ANXA6, PDGFRA, SRRM1, PTTG1IP, SLC35B1, CSRNP1, MT-CO2, RNF145, VPS25, ZBTB20, KLHL24, SMARCA2, PDLIM7, ATMIN, ANKRD10, PPFIBP1, P4HA2, TXNIP, GNAI3, MSL1, EIF5, TUBB, TFF3, PIP4K2B, RAB8B, SPATS2L, UBC, SIAH2, VDAC1, LAMTOR1, CXCL3, ANTXR1, SNRPA1, DDIT4, CSTB, SELENOF, MDK, HSPB6, PPIA, BTAF1, GAPDH, SEPTIN11, ARPC5, YTHDC1, TPM3, SNAI2, BNIP3, ITGB1, STAT2, IER2, SPRY2, NAPA, UBE2L6, SIGMAR1, DYNLL1, LGALS3, FAM13A, SPARC, NFIA, CENPB, ADD3, BTF3L4, SET, NAXE, MT-ATP8, NAV1, LOXL4, CSNK2A1, HMGN2, NUCLEOLIN, LAMC1, ATIC, LTBP1, PSME2, USP36, CDC42EP3, HNMT, APOL6, MRFAP1, JARID2, MMP1, TPST1, SH3D19, USP53, MN1, SAMD9, GABARAPL1, CLDN11, SERPINE2, ARLN, SEPHS2, INHBA, FAS, SCP2, MAP2K1, DUSP5, SERPINE1, COPS2, LRRFIP2, LARS1, COL12A1, LUC7L3, PLCB1, AK4, P4HB, ZFP36L2, KLF4, SRP9, USP32, MYL12A, CCT2, METTL26, FXR1, SC5D, PHF21A, SETD7, FOXP1, KCMF1, CDC123, SPTY2D1, PLEKHA2, ZCCHC24, AGPS, ANAPC5, ATXN2, MPV17, GTF3C6, BTG3, IRS2, TMEM43, CDC42EP1, CKS2, ZYX, POU2F1, EMC4, TFDP1, KLHL28, ADGRL2, EPB41L2, PRKAR1A, DNAJC8, CEMIP, PARVA, COPS6, SERPING1, KCNMA1, ANXA1, NIBAN2, ZNFX1, TMEM126B, NDUFB2, SLC5A3, MT-CO1, HGS, TPBG, MAP4K4, CLN8, IL33, GLIPR1, PATL1, OGA, ELL2, TIMM8B, PTPRF, SAT2, FOS, ALKBH5, ASPN, LTBP4, WASF2, PDXDC1, EIF4EBP2, AP2M1, TSLP, MFSD1, COPZ2, CNP, HRH1, SLC38A1, LBH, TP53I11, LIPA, TCEAL9, SLC6A8, PDIA5, SEPTIN7, PGAM1, NEK9, TGFBI, NID2, BRI3, LEPROT, ATP5MF, SOD3, CDR2, MOB1A, TNFAIP2, SOD1, DDX3Y, LGALS1, EFNA3, S100A4, NMB, BPNT2, UGCG, SLC6A6, ADAR, GTF2H1, RYBP, PBX1, CALM3, ANAPC13, CCT7, RAB27B, IFIT3, MT-ND5, FEM1C, EIF1, CSGALNACT2, ATP13A3, RPS27L, ACBD3, FAM20A, NUCB1, POFUT2, TGM2, BASP1, TMEM158, ABCA9, NREP, DNAJC10, YWHAQ, GDE1, ICAM5, TIMP2, MXRA8, RBPJ, RASA2, HCFC1R1, STAT1, CSRP1, TRIM33, MFAP4, EMP3, CD24, SLAIN2, TRIP12, COL8A1, MAPKAP1, HILPDA, BCL9L, SAMD8, MEF2D, TPI1, COL14A1, DAB2IP, RSU1, MRPS6, PSMC5, RHBDF1, GPS2, DHX15, TBX3, UBA6, SYNGAP1, SOCS3, ARHGAP1, SEMA3C, DOT1L, ADH5, ABL2, CXCL2, SPRY4, TMEM106B, PSMD1, PDXP, IFRD1, GNG11, SMAP1, SYNPO2, PRKDC, CFB, NPRL2, SSB, ATN1, CARD19, NQO1, PTK2, DPP4, PIM3, UAP1, CCNI, ABCA8, ACTR2, CCDC92, EEA1, FBL, NRP1, EGLN1, DENR, MAP1B, IGF2R, MAN2A1, SEC24A, WAC, SPTBN1, EPAS1, KDM3A, CNOT2, PDE1C, APBB3, NR4A1, ING1, NR1D1, H2AZ2, EDIL3, XRCC5, DYNC1I2, HNRNPH1, PHLDA1, GOLGA4, PDZRN3, LAMA2, LOX, ERH, ZFP36L1, HELZ, STXBP5, SLC26A6, SPTAN1, TMEM98, WDR1, FTH1, RAD50, SYT1, MAFF, REL, FGF7, CYB561A3, TRIM44, CDH11, CRISPLD2, LAMB2, MYADM, NDUFA13, NEDD8, POLR2L, CDKN2B, NFIL3, SMS, PCDH7, ACTB, NDUFC2, RIOK3, SAFB2, JADE1, PLAU, YBX1, MRPS7, ANGPTL4, CD44, EID1, ZFAND5, ADAM12, ADI1, PEG10, TAGLN, SCARA3, MSN, CMKLR2, DAPK3, SLC38A2, WIPF2, PLOD2, COL11A1, VPS13C, RGS3, PGM2L1, ACTA2, SQLE, MYO10, EIF2A, KDELR3, SMARCE1, PLAT, SLC1A5, NUCKS1, HMCN1, PRNP, PPP1R15A, ALDH1L2, NNMT, NUP58, MEDAG, ARL8B, SPRY1, TINAGL1, CCL11, PKDCC, RUNX1T1, INSIG2, SDC2, FNBP4, PSMB6, G6PD, TRIOBP, PSMA4, SERPINH1, WARS1, NGLY1, HPS1, HSPE1, SPCS1, PAICS, PPP2R2A, COL18A1, SRI, MYO9B, ENO2, KIDINS220, PFDN5, IPMK, RDH11, SNX17, ENO1, PNPLA8, MIMS1, CSNK2B, METRNL, SRP54, SERTAD2, MME, CALM2, UBR4, SLC22A17, TXN, PHF20L1, CAPNS1, BACH1, FRMD6, HLA-A, SAP30, IER3, MASP1, ACVR2A, LYST, LOXL2, ANGPTL2, IDH1, PJA2, CRADD, COPB1, BCAR1, MAPK8IP3, VEGFC, TWIST1, CELF1, TMT1A, CCND1, NFIB, TIMP1, CLEC2B, HOOK3, NDRG1, UBE2S, CEBPB, BNIP3L, ARPC1B, PGF, TMEM127, GNG12, MYDGF, RNF126, TMBIM1, VDAC2, LIMS1, CHST14, SNX18, PAM, PFN1, MYL9, ALPK2, GGNBP2, PHF14, TLE4, SULF1, CDH2, MT-CYB, ERO1A, CRIM1, IMP3, GLT8D2, SYNCRIP, TGFBR3, ALCAM, FKBP1A, SAMD9L, PTMS, EIF4H, MT-CO3, FBLN2, ATP5MC3, EIF5B, EIF6, EXTL2, HMGB1, SLC16A3, DDIT3, ARHGDIB, ELOVL5, TIPARP, MT2A, GRINA, GOLGA2, PHF1, CACNB4, SPINT2, GOLIM4, GBE1, ACTR10, MAFG, AK1, MYL12B, CXCL6, ANXA2, COL1A2, TFPI2, DIPK2A, TMEM47, OSER1, COL3A1, COL15A1, PLOD1, NOP56, LYZ, CREB3L1, PFKFB3, SLC17A5, TRANK1, CCNG2, ABHD4, SLC6A9, MYH9, MICA, H3-3B, H1-2, HLA-E, KDELR2, PLPP3, KDM5B, MSANTD3, PDLIM4, TMX4, TUBA1A, CD248, DCLK2, TM4SF1, SMIM3, GPX1, ST3GAL1, C1S, COPS8, NFE2L1, HMGN1, CRKL, TADA3, SERBP1, SRSF11, ANXA11, SCD, MT-ND2, IL6, TALDO1, TSPAN13, YWHAB, FERMT2, NFKBIA, WNT5A, TBC1D15, JMJD6, SLC25A36, NOTCH3, NDUFB9, TAF1D, PAXBP1, TNS3, ROBO1, CTSL, SLFN5, PTGS2, TMEM230, C3, RNMT, C6orf120, ZFC3H1, MT-ND1, PLAC9, P4HA3, PYGL, HINT1, CCSAP, HSPA8, KLHL5, CNOT8, ACSS2, HIVEP2, RICTOR, PIK3R2, SERPINF1, RAB31, HDAC5, ABCA6, ANG, TENT4A, RBPMS, CEP152, HMGCS1, UBA1, E2F7, RASSF1, ANXA4, HIPK2, ADAM9, PHB1, IGF1, SERP1, SPDL1, RAP2B, NAV2, HSPA5, RCN2, F3, UBLCP1, RAB5C, GJA1, MDFIC, PAPPA, OSBPL8, EMP1, CDKN1C, MORF4L2, TMEM165, UACA, PTPN11, JUND, AMPD3, CALD1, FAM162A, CYP51A1, KDM5C, ZMAT3, TOR1AIP1, DYNLT1, PELO, TUBA4A, PXDN, DHCR7, MTSS2, MBTPS1, VEGFA, PARK7, EEF1B2, DNAJA1, AKR1C1, COL5A1, C6orf62, YEATS2, ITGA11, IDI1, ALDOA, ANTXR2, AASDHPPT, IL32, NIBAN1, TKT, STRN4, PPP1R3C, RSBN1, ID2, ITPRIPL2, ATP1B3, RAB13, BHLHE40, CDC25B, ATP6V1A, VPS29, HSPD1, DEGS1, UBE2O, UQCRQ, SH3BGRL, CAMK2N1, ERAP2, RPS6KA2, EI24, SLC2A3, TMEM212, THY1, CCBE1, ANKRD11, EIF1B, SEC61G, PNISR, STEAP3, FZD2, SSR3, LOXL1, PGD, CYB5R3, TCEAL4, TP53, CAVIN3, EMILIN1, SMTN, CDC42, PSMB10, RAD21, SRRM2, PDK1, GOLM2, GDI1, DDX1, CAPZA1, HUWE1, VIM, COL4A1, TRIP10, TBCB, CDC42BPA, STARD4, HGSNAT, RABGEF1, ATP5PF, GOLT1B, DECR1, LDHA, STMP1, ARGLU1, CSRP2, BTG1, SNF8, ECH1, DCN, GLRX, SREBF2, MAN1A1, COXFA4, MOCS2, HLA-B, PRDX3, FAM117B, NPTX1, PHIP, TMSB10, ANGPTL1, CLK1, VKORC1, TGFBR2, SLC3A2, CCN1, SETD5, DNHD1, HIF1A, CDKN2A, CREG1, COL1A1, YWHAE, MED10, EFR3A, PRSS23, HS2ST1, LZTS2, BRD2, MIMS2, SFXN1, FBXO42, COL4A2, SLC2A1, PTMA, UBR5, APEX1, RND3, ZNF581, GFPT1, CLCN3, CBX5, PIK3IP1, PSME3, PRRC1, NEK7, ZMYM4, HNRNPA1, PLIN2, UBE2R2, CD59, IFI30, ARID5B, MARCKSL1, ARF3, SVIL, LSM12, PNPO, ZRANB1, RABAC1, ALDOC, ATP2B4, CXCL12, DGKH, MANBA, TCEA1, FNIP2, RAB11FIP5, CALU, MARVELD1, KCNE4, CALM1, GPS1, SRSF1, MINDY2, PDZD11, SLC38A10, CDK5RAP3, VAMP2, WBP2, RNASE4, CCL2, FADS1, ACTN4, TRIM22, BAZ2A, SMARCA4, MAPK6, FLNA, MRPL3, SH3BGRL3, IGFBP5, SRM, PLAUR, LAPTM4A, UBE2B, SLC25A39, MAPKAPK2, HEG1, TGFB1, CTSB, HSP90AA1, PGK1, PAG1, NEDD4L, FGFR1, NFIX, GPX8, SFRP1, DDX5, NDUFB7, MTHFD2, RAB3B, ECM1, SUCO, SHC1, PPP1R13L, RSRP1, MSMO1, TNFRSF1A, IARS1, CCDC71L, EIF4A2, TMF1, FGFR1OP2, ARPC4, BCL6, TNFRSF10D, RCN3, NAB2, ZMAT2, C11orf96, CACNA2D1, HMOX1, UNC5B, ADAMTS5, IGFBP6, DYNC1LI2, SRPRA, KCNK6, COPS7A, GPI, GNA13, WSB1, CYP1B1, UBE2D3, GOLGB1, EIF4A3, CCDC80, COL6A3, STAT6, TOMM20, CDIPT, CLK3, PRELP, TMED3, HNRNPAB, FLNC, OCIAD1, CCT5, SF3B2, PEBP1, MT-ATP6, CAPRIN1, SLC38A5, ATF4, RELA, MAP1A, TMED9, HSPB8, CD9, C7, SAT1, NOP53, GSDMB, CAPN1, KRT8, CCT3, NPEPPS, NDUFA12, ANK3, SREBF1, CAPN2, MYO1D, PPCS, POSTN, TPM4, LMAN1, IL1R1, FKBP10, P4HA1, C11orf58, APLP2, WDR45B, ZBTB43, PDE1A, CEBPD, FOSL2, PSD3, DSTN, FLRT2, WDFY1, NME1, HMGA2, UBAP1, ENG, HNRNPC, OSMR, SLC39A8, NUPR1, GTF2H5, MXI1, LRP1, SUB1, LRRC17, ATP5MC1, DBI, C1orf122, DPYSL2, HOXB7, CTSK, TBC1D5, TPGS2, CLDN12, ERRFI1, TUBA1B, ITGA5, CCNL1, CREBRF, ELF3, PHGDH, BCHE, SP3, ETS2, GSN, ITGB8, DYNLRB1, PPIC, PERP, ICMT, RDH10, SH3KBP1, AK2, BANF1, CD55, DCTN1, UCHL1, CFL1, CCPG1, KDM2A, CA12, DNAJB9, PIK3C2A, GET3, ADM, MARCHF6, PPP1R18, CMTM3, UBB, FUT8, HK2, S100A11, TIMMDC1, HHLA2, INSIG1, PPP3CA, SH3PXD2A, FDFT1, PDAP1, IL6ST, DKK3, DENND5A, PPP2R5B, CCT6A, ENSA, NBN, ALDH9A1, EPRS1

Column: Table_1.xlsx-GS_CAF_co_culture-markers_CAF_co
Caption: Click here for additional data file
Genes (106): SERPINE1, STC1, CYGB, HILPDA, TMED3, SELENOM, BNIP3, TGFBI, POFUT2, MRC2, BGN, TFPI2, FKBP10, MT2A, RCN3, ALDOC, IFRD1, LTBP1, STARD4, FGFR1, TWIST1, SLC2A3, MYL9, CLEC11A, CRABP2, SDC2, BHLHE40, EMP1, TIMP3, ELL2, MASP1, MSANTD3, MME, BCAR1, PTGS2, HCFC1R1, SRGN, NR1D1, RAB11FIP5, NT5E, COL4A2, MFGE8, CXCL8, TMEM158, CERCAM, SOD3, ERO1A, COL8A1, KCNE4, DDIT4, CEP152, LOX, BASP1, TWSG1, MYO9B, ITGB5, CALU, MYDGF, COL4A1, TINAGL1, CSGALNACT2, SFRP1, PHF1, IGFBP6, IGFBP7, PEA15, DDX3Y, CD44, EFEMP2, FERMT2, JMJD6, VKORC1, MMP1, MMP24OS, GJA1, EDIL3, PTGS1, PLAUR, OSMR, SPOCK1, TGFB1, LGALS1, ECM1, GBE1, PAMR1, ARPC1B, MAFF, TPM2, VIM, MXRA7, LARP6, INHBA, ADM, TMEM47, CLK1, C11orf96, PPP1R18, DKK3, ENO2, FLNC, RAB3B, INSIG1, DIPK2A, CA12, LOXL2, COL12A1

Column: Table_1.xlsx-GS_CAF_mono_culture-markers_CAF_mono
Caption: Click here for additional data file
Genes (299): TPM1, ZMAT3, CKAP4, SPRY1, FIBIN, GASK1B, CCDC80, CDKN2B, GREM1, COL16A1, FGF7, LPAR1, ADH5, FZD2, PKDCC, VCAN, TPST1, STXBP5, NREP, DPYSL3, PSME3, COL14A1, SSPN, EGR1, SPARC, CREB3L1, MFAP4, MN1, PLCB1, MAN2A1, WARS1, PARVA, SLC3A2, IGFBP5, G6PD, CIRBP, ANTXR2, WNT5A, SSC5D, EEA1, FADS1, EID1, NID2, MPV17, OLFML3, PLPP3, UCHL1, CXCL12, UNC5B, FCGRT, C3, ABCA8, FSTL1, NR2F2, PKD2, ARHGAP1, PTGIS, CDH11, PSD3, GOLIM4, ITGB8, NFIX, COL5A2, GLIPR1, EMP3, RBMS1, ARID5B, COL1A2, QKI, IL1R1, PXDN, GPC6, MMP2, TGFBR2, RNF24, PDGFRA, COL1A1, CD59, RPS27L, FAP, NFKBIZ, SERPINH1, LAMB1, CRISPLD2, PIP4K2B, LTBP2, SYNE1, CXCL2, ACTN1, PBX3, MDK, BNC2, CLDN11, FYN, SNX18, ERAP2, CTSL, NIBAN1, SRM, DLC1, APEX1, MXRA8, BCAT1, PTX3, HSPB6, RAB31, NAV1, ROBO1, ASPN, C1S, STC2, ENG, MAP1B, CDH2, TIMP2, PSAT1, SEMA3C, SPTSSA, PBX1, ABHD5, IGF1, TWIST2, REXO2, ANK3, NNMT, SEPTIN7, BDKRB1, KLHL5, RTN4, GNG11, CCN1, ADAMTS5, ABHD4, RHOBTB3, LAMA2, GPX1, ANXA5, PCDH7, IFI16, PLTP, SOX4, ALDH1L2, FBN1, EPAS1, PRICKLE2, TGM2, LRRC17, TLE4, SOCS3, ANGPTL2, CTSK, ACTA2, CDC42BPA, PHGDH, IL33, HMCN1, SLFN5, COMT, CLIC4, MAN1A1, GPX8, ATP2B4, GNAI2, DCN, MTHFD2, EMILIN1, CDC25B, TFPI, FAM20A, CXCL1, NAMPT, ASNS, PCDH18, TNFAIP6, ADGRA2, HEG1, COL5A1, SYNPO2, NUCKS1, LMO4, NFIC, SOD2, DPYSL2, LGALS3BP, STOM, SEMA5A, ADAM12, CDKN1A, STAT1, PRKAR1A, ZBTB20, PDZRN3, OSBPL8, SEPTIN11, MEIS1, WIPI1, ZNF503, FUT8, H3-3B, THY1, TNPO1, FLRT2, SQSTM1, IGF2R, DPP4, PAPPA, DDX5, SYT1, LUM, LEPROT, IFITM2, QSOX1, PPP1R3C, THBS2, COL6A3, NRP1, RAB13, CFB, FBLN2, SAMD9, COL15A1, FLNA, ITGAV, NFIA, KANK2, CDK4, DAB2, VASN, CBX5, SERPINF1, MSC, CYP1B1, CCL2, TPM4, RBFOX2, TRANK1, C1R, CXCL6, PDGFRB, NR3C1, MSN, TUBA1A, UBE2L6, RCN1, CCDC71L, ANTXR1, MDFIC, ITGA11, B2M, FNDC3B, EVA1B, IFITM3, CLIP1, DST, MAP4K4, PCOLCE, COL6A2, MAP1A, CALD1, TMX4, SERPINE2, ADGRL2, SLC6A9, ZCCHC24, CLU, SPTAN1, IARS1, SEL1L, SH3KBP1, COPZ2, LAMC1, TRIOBP, TXNRD1, EIF4G2, CD248, CNP, IL6ST, STAT3, COL6A1, CACNA2D1, LHFPL6, LOXL1, MFAP2, NFE2L1, BCHE, COL3A1, PHLDA1, AKR1B1, BEX3, SNAI2, KCNMA1, PLAT, FN1, ADAMTS1, SPDL1, TCF4, MARCKS, HGF, SLC7A11
